Paper: PMC8414579
Source: Rummagene, which extracts columns of genes from supplementary tables. Genes are given as human symbols even where the study used another organism, and not in the table's order.

Column: DataSheet_1.docx-0-Antigen
Caption: cells were stained with the following antibody master mix (antibody and clone details, see **Supplementary Table 1**)  Click here for additional data file
Genes (10): CD14 CD19 CD226 CD36 CD4 CD8A CEACAM8 ITGA2B ITGB3 PTPRC

Column: DataSheet_1.docx-1-Marker
Caption: cells were stained with the following antibody master mix (antibody and clone details, see **Supplementary Table 1**)  Click here for additional data file
Genes (35): CCR1 CCR4 CD109 CD226 CD28 CD36 CD47 CD63 CD69 CD70 CD84 CD9 CD93 CD99 CXCR4 FCGR1A ICAM2 ICOS IL6R ITGA2B ITGA5 ITGAV ITGB1 ITGB3 LAMP1 NECTIN2 PECAM1 PTPRC SELP SLC44A1 TFRC TLR10 TNFRSF10A TNFRSF10B TNFRSF8
